Paper: PMC7333536
Gene lists read by software from the paper's tables and supplementary files (Rummagene). Names were converted to human gene symbols, whatever the organism studied; row order is not kept.

Column: fphys-11-00600.nxml--Genes
Caption: 2000. The control was set as one. The primers for qRT-PCR are summarized in **Table 2**  Primers for qRT-PCRFASNPPARαCPT-1SCD1DGAT2APOBStARCYP11A13βHSDSREBP2β-Actin*
Genes (7): DGAT2, SCD, APOB, SREBF2, CYP11A1, PPARA, FASN
